Gene lists read by software from the paper's tables and supplementary files (Rummagene). Names were converted to human gene symbols, whatever the organism studied; row order is not kept.

Genes (6): NKX3-2, PAX6, CAV1, SOX2, FGF2, DAB2
Column: 41389_2024_539_MOESM2_ESM.pdf-0-QPCR-Primer

Paper: PMC11519567
